Source: Rummagene, which extracts columns of genes from supplementary tables. Genes are given as human symbols even where the study used another organism, and not in the table's order.

Genes (13): ANXA1 THBS1 TBK1 ST6GALNAC5 STRAP MDGA1 ACTN1 WWOX HIF1A SRGAP1 MTSS1 WNT9A PLA2G4A
Column: 58_5.nxml--Gene
Caption: GO analysis. Twenty genes were directly or indirectly related to comb growth and development (**Table 3**)  GO term enrichment for gene related to comb developmentLYN, FOXO1SRGAP1STRAPTBK1WNT9AMTSS1MDGA1THBS1HIF1AACTN1ST6GALNAC5PLA2G4AZDHHC21, ADAM10, ACO1WWOXCSNK2AANXA1

Paper: PMC7837803
